Source: Rummagene, which extracts columns of genes from supplementary tables. Genes are given as human symbols even where the study used another organism, and not in the table's order.

Genes (11): FH, IREB2, C19orf12, SIRT5, KLF14, TFR2, TF, SLC40A1, SIRT1, CP, GAPDH
Column: 13046_2022_2562_MOESM9_ESM.doc-0-GAPDH
Caption: at 95 °C for 2 min, followed by 40 cycles of 95 °C for **1**  Additional file 9: Table S1. Primers for qRT-PCR. Table S2. Primers for ChIP-qPCR. Table S3. Correlation between KLF14 expression and clinicopathologic features in patients with HCC

Paper: PMC9814450
